Gene lists read by software from the paper's tables and supplementary files (Rummagene). Names were converted to human gene symbols, whatever the organism studied; row order is not kept.

Genes (903): LARGE1 STARD7 RAN SLC7A5 RAD54L2 ECT2 TCEA1 EEF1B2 SERPINH1 PLXNC1 C1QBP CHRNA7 PDIA6 VASH1 SCYL2 UBE2K GPR85 PPP4R2 NXT1 RPL10 NCOA1 LDB2 SMC2 PAFAH1B3 SNRPB H1-0 POLR3F PTPRG RAP1GAP2 SUMO3 MARCKSL1 SSR4 B4GALT6 HSBP1 ENY2 SH3BGRL3 COQ3 SMNDC1 DIP2A RBP1 SUCLA2 MRPS2 PCDHA10 DAAM1 SIRAL2 HMGN3 CAPRIN1 CCT3 UBE2I KATNBL1 SMARCE1 ANKRD12 SMC1A IDI1 EIF4EBP2 ARHGAP24 EEF2 WDHD1 MARCKS GTF2A2 KARS1 DHCR7 ZNF354A METAP2 CAPNS1 RPS20 FOXJ3 BASP1 CBL SET MADD VEZF1 CITED2 CLN8 FYN SLC7A1 TIA1 CCT4 SH3BGRL HDGFL3 RNMT AKAP7 DDOST HNRNPAB MYCN RNF10 CSDE1 GET1 PYCR1 MYCL POLR1F SATB2 DIMT1 TPM1 NCOA6 PRDX1 PFN2 CMPK1 SEC24B ANKHD1 SLC9A6 FGF13 TLK1 OSTM1 PWP1 NLGN1 PRKACB NT5DC1 MCL1 NME2 PTS LDHA EHD1 RPRM MSH2 AKT1 PCDHA3 USP3 KLHL25 RFX7 TNRC6B CCDC90B MAPRE1 MINDY3 RAB31 CAMKMT ARF4 ZNF609 PRPS1 B4GALT5 FOXK2 MPPED2 MTSS1 RAB22A CAMSAP1 DDAH1 PCDHA12 HNRNPK FAM89B RPS11 ORC6 RBM4B ZFPM2 NUP205 TSPAN14 POLB PLEKHB2 PKIA HSPA4 PRMT1 CASP2 NEUROD6 HIVEP2 ACTR10 SLC16A7 TBCA PPA1 RAB11FIP3 RIOK2 NREP APC2 RNGTT PAFAH1B2 PAPOLA KHDRBS1 TMEM43 FRS2 RPL18A DYNC1H1 SNX16 TCF4 KIF3C PLAA SRM LSM1 KIDINS220 MOSPD1 RAB6A PFN1 GNS SMC6 SPTBN1 DDX6 ZBED4 ADAM9 HECW1 CCNA2 MEX3D GIPR DOK4 PSMD6 TUBA1A PPP2R5C ETF1 GPSM2 AP3S1 RPL5 CRIP2 RPP30 SLC66A2 NASP AKR1A1 SYBU URI1 GID8 PSMA3 RWDD2A ARPC2 PPP2R2B MEMO1 RPS2 KAT7 PURG DUSP2 SLC35F5 MYO5A YWHAZ TUBB2B ZNF268 CDH2 ITGA1 DCN OXSR1 SH3BP5 LYVE1 GAPDH NEDD4 AFF4 RNF128 LRRC8B WDR83OS RNF103 IDH1 ARL4C CHORDC1 GMDS PABPC4 ZNF318 ATP2C1 NR2F1 PRKAR2B BTBD1 NDUFA7 TMEM132A NUP62 NID1 GALK1 GLRX MCM6 TUFM CCNG2 DACT1 PLGRKT TRA2B CFDP1 PPP6C WBP11 UBA3 PARD6B RAB9A SRGAP2 ACTG1 CBLN1 MMD NDRG1 ATAT1 PPIH ABCE1 XPOT PRKAA2 NKX2-2 NUSAP1 IP6K2 ARNT2 TPBG SMS EFR3A ANKRD46 BCAT1 PCLAF NEFL PPP2R3A CDCA8 SOX4 AKR1B1 MPZL1 CXCR4 CKS1B GAS6 SLC30A4 RTN2 PCBP1 ZNF32 RAB7A SCAPER ZNF22 AGGF1 LY6G6C LARP4B MTFR1 PPP1R26 YWHAE AZI2 PSME3 DPYSL2 CKAP2 GABRA5 KDM6A NSG1 RAC1 CDH11 GTF3C4 ALG5 LPCAT1 USP27X ARPC5 RUNX1T1 C5orf15 TCEAL9 RPS6KA6 IFT20 TGS1 ZDHHC7 DBR1 KCTD5 RNF111 CMTM6 ZNF688 MGAT2 PDAP1 XRCC4 PAIP1 NELL2 ACTB HINT1 MBD1 REEP5 CD47 ZC3H14 ZSWIM1 RFXAP PUM2 HNRNPA3 ZNF287 CTNNA2 POLR2H ATP6V0D1 PSMG2 DYRK2 CNN3 EPM2AIP1 PAX6 GNAO1 ISOC1 HMGCR NAP1L3 ZNF292 ACTR1A YWHAB TNKS2 SURF1 WIF1 AFTPH KPNA2 MAD2L1 EXOC2 RPS9 EDEM1 FABP5 RACK1 PCDHB6 SSTR2 PDPN SEC23A LYPLA1 PNO1 PRDX2 NDN CFL1 REEP1 GPD2 DCX DDX54 ZNF580 SNRPB2 PLIN2 RPS5 EIF3C ESD COL3A1 GSTM5 HMGB3 POLR2I FBXO21 GNB1 UBE2V2 TDG EMC2 RPL28 TUBB2A SNRNP25 SLC1A1 ARF5 SUMO2 DDAH2 GRB2 PODXL2 NSG2 RAP1GDS1 FN3KRP SLC2A11 APAF1 GLRA2 DCTN3 CRNKL1 STMN1 NPY GSTM3 CDHR1 WSB2 SEC63 KIF18B ERVFRD-1 ABCA5 PEX13 TUBB3 CLTA ZDHHC6 C7orf25 PIGO PREP ZNHIT3 NSMCE4A PTPN12 NPM1 PCDHA6 DPYSL3 LUM RAB11A TASP1 DIPK1A RND1 ARCN1 CTPS1 MDH2 VASH2 IFT81 C10orf88 PSMA4 PSPC1 VPS26A RAD23B MTCH2 NUP37 UBE2D2 PSMB7 CIB2 UBE2D1 DSTN IGFBP3 RPS13 TRIM28 MTF2 RSBN1 RPL3 BEX4 PSMB4 GOLIM4 MOSPD2 TSPAN5 INHBB IGSF3 CYRIB BMP2 DYNC1I1 CUL4B OXSM UBE2E3 TRIB2 CCT2 VCL ADGRG1 ENO1 NCALD EEF1E1 OGN IFT57 TRIM33 RABAC1 SENP7 PHTF2 DZIP3 EIF3F UBE2L3 FXYD6 UGDH MGST3 GTF2E1 DYNLT1 SMU1 DCTN6 ZMIZ1 KHDRBS2 CTTNBP2NL PLXNA3 RPS18 HMGXB4 OSBPL11 RPL4 ACTR2 IFNGR2 ELAVL1 TUBB CYTH3 UBE2S GAP43 RAP1B DCUN1D1 WDR41 PRAF2 SGCB ATXN10 FUT8 PAICS EEF1G MID1 LSM6 FBXL14 NFU1 FBXW2 ZCCHC24 PCDHA5 RASA1 ACAT1 IGF2R RLBP1 YBX1 SSR3 LRRC59 TSC22D2 CGGBP1 RRS1 GALNT2 NRP1 PHF14 VHL FAIM GMPS MYO16 DEPDC1 BEX1 ZC2HC1A DYM SEMA6A PSMD2 MYC MAP1B OAT ZNF654 STMN3 PHKA1 FEM1C NUCKS1 LMNB1 ADD2 C11orf24 TBC1D9 RTRAF SNAPC1 SYNGR3 TBL1XR1 PSMA1 CNOT7 PRKRA VCAN EIF3A SAMD14 ELAVL2 NEO1 COPS5 PKN2 CLDND1 RPL7 COQ2 CHMP1A PSMB2 EXOC5 ACAT2 YTHDF2 TSN MAPK6 TTC28 CDK14 RTN1 ZWILCH HARS1 MAP4K3 UAP1 MLLT11 MAGI2 FDFT1 CDH13 ARMC1 CTPS2 EIF4G2 PCYOX1 STX7 OBI1 SLBP WASHC4 SFPQ AP2S1 NUP155 PRKCB MINPP1 ACO1 PSME1 NETO2 MIF CCT6A TAB2 GNB2 PPM1B MACROH2A2 GREM2 PRPS2 EIF2S1 SMARCA1 TRIAP1 ZNF207 TUBA1C HMMR RPS3A TSPAN6 NSD2 RNF146 RND3 PPM1G RAB8B NALF1 SRR FNDC3B ENC1 SNRNP40 SEMA6D ADNP AIMP2 GNAI3 RPRD1A MCM2 SHTN1 ANKRD17 AIMP1 RPL18 SRP72 ATRX SCN9A LASP1 QTMAN POGZ CCN2 TALDO1 TSC22D1 KLHL20 NUDT4 CRMP1 VPS37B POU3F3 HNRNPD NEDD9 SYNCRIP HSD17B10 GRWD1 VEZT DNAJA1 CTNND2 ASCC3 NONO TM2D1 MTHFD2L CYP26B1 KLF2 CASP3 EPHA4 SOWAHC RMND5B CDC42EP4 UBA1 ARPP21 LRRC42 JUN BMP5 FAM3C POLR3H CWC25 RAD17 SALL2 CSNK1E PTRH2 SQLE STMN2 NAA15 JPT1 PSMD1 TOPBP1 ERH DIAPH3 RAMP2 CAMK2G ID3 TRIM32 BEX3 RALA SCAMP1 ZNF821 ZC3H15 RAD21 EIF4H NRG1 PPP2R1A NUP85 COL4A1 RARS1 EXO5 RAB14 ZC4H2 PDCD6 AMZ2 RNF2 UGP2 RPL7A RBMX HS2ST1 SDC2 STX3 JTB SMURF2 LMTK2 EML5 CBFB EPRS1 L1CAM SOX11 TXN PDGFRA RBM15B PIK3CD BAZ1A MAOA PPFIA4 MELK AKAP12 AMOTL2 SSR1 BCL11A AEN PCDHA2 BZW2 TP53 PCMT1 EIF3H ABLIM3 MYO3B ASAP1 DPH5 HSP90AB1 SOCS5 FARP1 INA KLF7 RFC5 CLIP2 CDO1 AGO1 CCNB2 IVNS1ABP NKIRAS2 MOGAT2 NECTIN3 BRD3 TMEFF1 PELO YIPF4 KLF6 STAU2 NOLC1 ARHGAP12 NAP1L1 CCT8 RAB1A SQSTM1 LANCL2 STAT1 RELN RFK LRRC47 CD200 C11orf58 TMEM97 CSK TERF1 TES CDK4 VKORC1 PABPC1 FAT4 STAG1 ID2 CORO1C EIF3D TOMM7 DECR2 AGRN CORO1A CCDC47 CCND1 TSG101 COL14A1 SERF1B GABARAP SLA BPNT1 RPL15 EBI3 HS3ST2 BABAM2 TIMM23 ANAPC10 CELF2 HECA TMEM183A CNOT9 RRP15 CSRP2 POU3F1 RBBP7 NARS2 SDC3 LGI1 MSL1 TRAPPC4 TRAPPC14 RHOQ CDC25B UGCG CPSF6 CHST6 MPPED1 RASGRP2 APPBP2 VOPP1 MPHOSPH10 NHP2 PODXL SFXN1 ACTR3 SYT1 RNF138 BAALC AP1G1 PSMC6 CCSER2 NCKAP1 RALGPS2 PBRM1 MAGEH1 CDK19 PCGF3 SCFD1 MAX TSLIG3A MAP3K7 EIF3CL THAP11 LUC7L3 RACGAP1 SSTR1 KIF2A HS6ST1 AGTPBP1 ZBTB5 HDAC2 CUL2 PDCD10 SBNO1 NTAN1 SMAD2 LXN GLYR1 HSPA8 SNAP91 ZNF180 EHBP1 GYG1 RAB6B WDR1 RB1CC1 SNN SNX6 NIP7 IPO5 ARL15 PSMA5
Column: 1471-2202-13-64-S7.docx-0-Gene_Symbol
Caption: RMC to that of circulating monocytes [28] (Refer Table3 &4 for pathways, Additional file **7**)  Additional file 7 Sheet S6. Monocytic genes enriched in AMC and RMC  Click here for file

Genes (444): TTLL3 NFIC BIN2 STARD8 SOCS1 VAMP1 TTYH1 PPCDC RABGAP1L LRRC15 KCNC2 INTS6 DGKZ METRN SCRT1 PLEKHG3 LMNA CD302 SH3BP1 ZMYND10 IRF3 CLDN11 MITF CNKSR2 OLIG2 WFS1 UBA7 ANKRD28 YIPF2 MAP7 SCN5A GPATCH8 RPP21 SMOX ANKRD11 CORT CTRC ARPC4 LY86 TGM2 HLA-E TARS2 CHD4 TESC GPT MYO5C S100B PLLP LOXL2 PTPN4 TELO2 PRKAG2 TNFSF13 TBKBP1 NUMA1 PPFIBP2 PGM5 EGR3 ST8SIA5 GABRR1 MAN1A2 AGT CPEB1 GRK6 PPP1R12A CNKSR1 IFFO1 PINK1 PATJ ANXA11 ADIPOQ ANXA8L1 MOBP RNF39 BRD1 EIF3K FA2H PPIP5K1 CNTFR ASPA ST3GAL6 FKBP2 ARID4A SLC4A3 U2SURP CCPG1 ASIC4 HLA-C CA2 LRRC23 LRCH4 KCNC1 MT1F CTDSPL ZRSR2 RGS9 CA12 PIGB ARHGAP10 GABRE CARM1 MYH13 ANO1 LPAR1 GATA6 ESRRA CLCNKA BLNK SAMD4A PLK3 LRRC36 SIX3 ARSA CSRP1 GSTA2 VPS13C INVS CPNE7 P2RX6 CLCNKB DGKA PVALB NR4A1 SEC14L2 HPD CFP ARGLU1 SP110 GRM8 SLX1B ZMYND8 MROH7 TRIM37 PCK2 XYLT2 SYNE1 ITSN2 SPA17 SGCA FERMT2 SOX15 H2AC18 RING1 COQ8B SLC25A23 HEXA CASR CTSS DCAF6 BTG3 MATN2 P2RX1 KIAA1755 SCN1B FXYD1 MPZ SPTBN4 RNF19B FZD5 P3H3 TTPA DNAI7 NRG2 SMG9 TCIRG1 CSPP1 COQ8A PLEKHJ1 MAN2B1 PRPF38B WSCD1 BTG2 HMG20B GPATCH4 SNRNP70 BIN1 PSTPIP1 PKP2 THAP7 PEX5L CAMK2A ELOA ATP5F1C EIF5B NFASC GABRD RAPGEF3 PCTP BCAS3 RFX2 NOS1AP DNAAF8 ABCA2 DNALI1 KCNJ16 VAX2 DDA1 CYP46A1 HAPLN2 TMT1A MINK1 CLDN3 INSL3 TNNC2 DBP DOP1A MUC1 ARHGAP22 EXTL1 GLS2 ITFG2 KLF13 AASS CACNB1 ITPR1 ACBD4 DDX24 TKFC SHBG JUNB SLC29A3 ELMO3 ATP2B3 HERC6 GNG13 NEFH SDS SSH3 PLEKHH3 GPLD1 ARNT TLN1 RUNX3 JRK FAM193A GAMT CSF1 TMOD1 GRIK4 TTLL7 TNNT1 TMBIM1 MYRIP MYH11 ENPP2 SCARF1 CEP83 ARMCX3 MAL MAN2A2 ACVRL1 TAF1C NOTCH3 TMF1 FSTL4 LDLRAP1 ADAM11 CAMK2N1 OR51E2 DESI1 FGF6 DDIT3 GLT8D2 SRSF11 ARC ADGRB1 GSG1 APOC1 STX16 PRLH CDC42EP1 AMBP APCS SOX30 RUSF1 MATK SEC14L1 RFXANK MT3 MAST3 ADAM8 OSBP2 SPMAP2 HRH3 F8 SFSWAP S1PR5 MT1E KCNC3 SNF8 RREB1 PER3 SLC37A1 H2AC19 RALGAPA1 ZBTB7A TRAPPC6A SREBF1 DAPP1 TNS1 GABRA1 SYMPK BAIAP2 EAPP PACSIN2 PYY HDAC1 ECE2 KCNJ3 ARHGAP4 ELOVL1 KLF9 UBR4 CNTNAP1 RBM34 CA11 FSCN2 COX17 TJAP1 SLC12A3 MAPRE3 GPRC5B GPD1 GPATCH1 ANG CYP2D6 CLN3 SP140 ZNF362 DROSHA ALDH3B1 IL13 PHYHIP FOXL2 BSCL2 COX11 N4BP2L1 SSTR3 STAP2 BAZ2B IRAG2 PRODH HDAC11 ZSWIM8 ROGDI MAG CYP3A7 ITPK1 PER1 WIPI1 CTNNAL1 RXRA CCDC28A CHI3L1 NPR1 ACSM5 ASPHD1 LTK TFEB NTRK1 PLP1 AHI1 LSP1 ADAP2 MOG TEK FBXO2 AMH KIAA0319 TAOK3 TBC1D1 ROBO3 CNTN2 SMARCA2 SYK NPHP4 ITIH3 CYP27A1 SPTB TAGLN MLEC DTNB IFNB1 RNASE4 ZC3H11A ONECUT1 BDKRB2 COL11A2 DNAI1 PAQR6 MAP4K2 GSN NRSN2 HSF4 PRKCD F12 SLCO1A2 SAT1 KMT2A SERPINF1 NCS1 DCLK2 TNFRSF12A RABL6 PER2 KCNS1 PXN RAB1B TNNI3 CRLF1 ELAC1 CD74 ABCA7 FN3K FAH ZC3H13 MZF1 CACNA1I ARL6IP4 AKAP8L ADPGK EGR1 PDK2 CSTF1 SRPK3 PRSS22 TMEM243 ZNF23 MTF1 SON CYB5R2 MTDH ABCG2 SIPA1L1 EGR4 GSTA1 UQCR11 TLX3 OPLAH GOLGB1 GRIN2C ALDOC CLK3 HIP1
Column: 1471-2202-13-64-S7.docx-1-Gene_Symbol
Caption: RMC to that of circulating monocytes [28] (Refer Table3 &4 for pathways, Additional file **7**)  Additional file 7 Sheet S6. Monocytic genes enriched in AMC and RMC  Click here for file

Paper: PMC3441342
